Paper: PMC4100383
Source: Rummagene, which extracts columns of genes from supplementary tables. Genes are given as human symbols even where the study used another organism, and not in the table's order.

Column: CMMM2014-647273.nxml--Unnamed_0
Caption: results of these correlation measures for notable cases are shown in Tables 3 and **4**  Similarity measure between segmented images for Group RC1C2C3C4C5C6C7C8C9C10C11C12C13
Genes (9): C12orf57 C2 C3 C4A C5 C6 C7 C9 SUPT20H
